Paper: PMC8187089
Gene lists read by software from the paper's tables and supplementary files (Rummagene). Names were converted to human gene symbols, whatever the organism studied; row order is not kept.

Column: ott-14-3635.nxml--Gene
Caption: 5D. Among the 26 genes, 4 genes were up-regulated and 22 genes were down-regulated (**Table 3**)  Expression Level of 26 Retinoblastoma-Associated DEGs in GEO Datasets GSE24673, GSE97508 and GSE110811P valueCNGA1RHOCABP5RASSF2CNGB1CLUL1NUSAP1TOP2ASAGYPEL2FABP12FBXO32PCDH15FRZBBBS9SAMD7MCM6UBE2TBCO2LRRC39TDRD7MBNL2RDH12WIF1IMPG1UNC13C
Genes (26): FBXO32, NUSAP1, RDH12, PCDH15, SAMD7, TOP2A, UNC13C, BCO2, FABP12, CLUL1, CNGB1, LRRC39, IMPG1, FRZB, MBNL2, UBE2T, SAG, CNGA1, TDRD7, BBS9, YPEL2, MCM6, WIF1, RHO, CABP5, RASSF2
